Gene lists read by software from the paper's tables and supplementary files (Rummagene). Names were converted to human gene symbols, whatever the organism studied; row order is not kept.

Genes (7): FOXJ1 GAPDH MUC5AC TEKT1 TP63 VIM ZEB1
Column: fcell-08-00021.nxml--Genes
Caption: (Applied Biosystems, Foster City, CA). RT-qPCR was performed using 25 ng of cDNA, primers (**Table 1**)  Primer sequences used in RT-qPCRGAPDHMUC5ACFOXJ1TEKT1TP63FN-EDAVIMZEB1

Paper: PMC7026004
